Paper: PMC13673099
Source: Rummagene, which extracts columns of genes from supplementary tables. Genes are given as human symbols even where the study used another organism, and not in the table's order.

Column: v1.xml-Table_2-DLBCL_Subtype
Genes (14): COL13A1 MYD88 CD8A DYRK2 CD79B BCL2L11 CAMK2B SORL1 CREBBP TNFAIP3 IRF4 BCL6 MPG BCL2
